Paper: PMC4436450
Source: Rummagene, which extracts columns of genes from supplementary tables. Genes are given as human symbols even where the study used another organism, and not in the table's order.

Column: BMRI2015-428169.nxml--Target
Caption: protein 4 (CTLA-4), programmed death 1 protein (PD-1) and interleukin-6 (IL-6) are summarized in **Table 1**  Monoclonal antibodies (MoAbs) approved for cancer therapyEGFRVEGFRHER2CD52CD20CD30CTLA-4EpCAMRANKLPD-1IL-6
Genes (8): CD52 CTLA4 EGFR ERBB2 IL6 KDR TNFRSF8 TNFSF11
